Paper: PMC7196929
Gene lists read by software from the paper's tables and supplementary files (Rummagene). Names were converted to human gene symbols, whatever the organism studied; row order is not kept.

Column: main.nxml--Plasma_analyte
Caption: survivor and non-survivor plasma from days 1, 5, 10, and 15 by multiplex analysis (**Supplementary Table 2**)  Plasma Cytokine and Chemokine LevelsDay 1pg/mLCCL2CCL3CCL4CCL17CCL22EotaxinEotaxin-3GM-CSFIFN-γIL1αIL1βIL2IL4IL5IL6IL7IL8IL10IL12p70IL13IL15IL16IL17IL23IP-10MCP-4TNF-αTNF-βVEGF
Genes (19): IL6 IL2 IL5 IL4 CCL3 IL13 CCL4 CCL22 CXCL10 CXCL8 IL10 CCL13 IL16 IL15 CCL2 IL17A IL7 CCL17 VEGFA
